Paper: PMC5833434
Gene lists read by software from the paper's tables and supplementary files (Rummagene). Names were converted to human gene symbols, whatever the organism studied; row order is not kept.

Column: 41419_2018_312_MOESM1_ESM.xlsx-new_layout-Unnamed_0
Caption: inhibitory effect on any of 141 protein kinases against which we tested it (Table **S1**)  Supplemental Table S1
Genes (97): STK33, TESK1, PAK6, PHKA2, PIM2, PDGFRA, SRPK1, MAP2K1, MAP4K5, PIM3, YES1, DYRK2, MAP4K3, MARK2, OSR1, TTK, SIK3, CAMK1, MARK3, MAPK8, PAK4, PAK5, PKD1, PKN2, MINK1, RPS6KA3, JAK2, TGFBR1, HIPK3, MAP2K6, ZAP70, MAPK1, IRAK4, TLK1, RPS6KB1, NEK6, EIF2AK3, STK11, RIPK2, MKNK2, RPS6KA1, HIPK2, TTBK2, TTBK1, BRSK1, STK26, MAP3K5, MAPK15, MAPKAPK2, ULK1, SYK, SIK2, ULK2, HIPK1, NUAK1, MAPK10, MAP3K11, CLK2, DYRK3, MAP3K1, SGK1, MAP3K9, PTK6, TSSK1B, DAPK1, CSK, GCK, RPS6KA5, PDK1, MAPKAPK5, MAPK3, IRAK1, MAPKAPK3, TBK1, DDR2, ERBB4, CHEK1, PAK2, WNK1, MAPK7, MAPK9, PIM1, DYRK1A, MARK1, MAP2K2, MARK4, INSRR, BRSK2, MELK, MKNK1, INSR, PLK1, BTK, STK3, STK24, CHEK2, TEK
